Gene lists read by software from the paper's tables and supplementary files (Rummagene). Names were converted to human gene symbols, whatever the organism studied; row order is not kept.

Genes (1016): CCT5, GLI2, HECW1, KNSTRN, IRF4, TGFBR3, KRAS, FLNC, FOXA1, ELN, EME2, YY1AP1, CD5L, HSD3B2, DCC, NFATC4, CASP8, PTCH2, PTPRT, CLSPN, RAD51C, CTNNA1, BNC2, SLC22A2, ARHGAP26, RECQL4, AFF2, KAT6B, FGF4, DPYD, RAD21, GLB1L3, ASTN1, APOBEC3B, INPPL1, MRTFA, AFF1, PSIP1, FANCM, DDX5, RUNX1T1, CBR1, ATP2B3, NUTM2A, RHOA, H2AC17, FLCN, HOXB13, BCL2A1, HSP90AB1, NFE2L2, CCNA1, CRKL, KMT2A, FASLG, PMS2, GNAS, L3MBTL1, TENT5C, CCND2, TMEM127, MCL1, EIF4G3, LRRC7, ITGB3, FGF14, FNDC4, AMOT, RUNX2, KLB, SMC1B, TSHZ2, CIITA, RASGRP1, PLCG2, PRAM1, HCN1, MYH9, EXT1, ACTB, FCGR2A, MAP2K4, CHD4, REL, DDR1, PRDM1, BRCA1, RET, ARID2, PTCH1, SMC1A, IKZF2, LRP6, DICER1, NUMA1, RB1, PIK3CB, ACTG2, PALB2, ASCL4, WDR90, IDH2, NOS3, PDE4DIP, MYCN, FAS, NOD1, CILK1, CSF1R, MSH2, RXRA, ZNF814, TAL1, OR4A15, CLTC, MYH11, TCL1A, MAP2K1, ATP11B, NPM1, FAT3, RBL1, CTNNA2, OGDH, PIK3CA, ADGRL2, SEMA6A, GABRA6, DIS3L2, ELF4, PTPRF, CNTN5, FMR1, NOTCH4, LIFR, PSG2, ADAMTS5, CDKN1A, PTPRK, SLIT2, MTRR, KDR, CBL, TRIM24, DDR2, ERBIN, CD74, GSK3B, ABCC1, INPP4B, BRCA2, FRG1, EGFR, STK11, PIK3R1, LGALS8, SERP2, KDM5A, TUSC3, ROBO1, UMPS, LRP5, TGFBR2, TP73, HOXA3, VHL, SOD2, TGFBR1, VIM, APC, EPAS1, LRP2, NRXN1, NOTCH1, DRGX, DAXX, TYRP1, TOP2A, BRSK1, CYP3A4, MN1, NUP107, USH2A, CDK8, ROS1, CUL3, EIF2AK3, CHD8, SEMA3E, CYP19A1, PABPC3, ASXL1, BIRC2, FLT1, WWP1, PASK, CBLB, HCLS1, HSPD1, PRDM16, TFDP1, CSNK1A1, MNX1, TUBB3, FOXA2, SCUBE2, ARHGAP29, KLK1, MYO3A, ZNF804B, POM121L12, SEC31A, IRF2, MYB, POLE, MYCL, COL1A1, HLF, TUBA3C, MTHFR, CYP2C19, HOXC13, EPCAM, IRF6, EBF1, H2BC11, GNA13, OR6F1, KEAP1, FGFR2, ELF3, GNG2, SMAD3, MPO, ANKRD27, TAF15, LYN, PRKDC, MUC5B, SPSB4, TCF7L2, CYP2D6, MAPK3, DOCK2, POLR2B, KMT2C, KIT, LAMA2, ERCC3, ACACA, CYLD, ERBB2, VEZF1, TRERF1, CDH18, ACVR1B, RHOH, CPS1, IDH1, TGM2, SUCLG2, SMARCA4, FLT4, FOXP1, FLG, ELAC2, MET, CHFR, BCORL1, JAK1, BIRC3, GATA2, FLI1, CHD1L, CDKN2A, NCSTN, ELF1, PKD1L2, AXIN1, SYNE1, NSD2, FGFR3, ATRX, H3-5, BTLA, SMARCE1, HOXD11, NBN, HOXA13, RPGR, CCND1, DNAJC11, IGSF10, MYD88, POTEG, FGF10, NTM, ETV6, CLP1, PARP1, CHD9, TRIM58, PCK1, MDH2, PIK3R3, U2AF1, BCR, OR11G2, STAG1, PRKCI, CRYBG3, KLHL6, ALK, EPHB1, CHD3, PC, MSH4, RAC1, ACIN1, HIP1, PTPRU, TMPRSS2, ITSN1, NOTCH3, YBX1, MCM3, RHEB, MLH3, POLQ, HDAC4, EPS15, SGCZ, CYP1A1, TLE1, AURKB, SF3B1, BCOR, WT1, ARID1A, SH3PXD2A, CUX1, RYR1, MAP3K1, FMN2, NOTCH2, THRAP3, MGA, TRIO, SDHD, MMP11, CCNB3, ASPM, NQO1, SVEP1, SOX17, PIK3C2B, MACF1, TBX15, SNX29, POU2AF1, BCL3, PABPC1, RPL22, CNOT4, ELMO1, AGO3, INHBA, WWP2, PCSK6, TSHZ3, CDKN1B, CCT6B, VEGFA, NRAS, COL26A1, TSC2, PIK3CG, TPM3, RYR2, DYSF, IKBKE, CACNA1D, PAX7, ATR, RAD51D, NTRK2, TBL1XR1, DMD, ATP12A, CDK6, CSNK1G3, ERCC1, NTHL1, MLLT3, SRD5A2, MRE11, TTL, PLXNB2, NKX3-1, ATP1A1, TNFAIP3, MAX, USP8, SOX2, EPHA4, LRTM3, SMURF2, ERBB4, NFE2L3, GLI1, SBDS, BBS9, CDC73, TRRAP, SMAD4, GUSB, MLLT6, H1-2, GLI3, RSPO2, COL2A1, HRAS, FOXL2, DDX3X, PDCD1LG2, ARAP3, PDGFRA, MNDA, EPHA2, RAB35, DLC1, MAP3K13, CCNE1, SETDB1, DHX9, GALNT12, TERT, FXR1, CREBBP, ABCB1, SI, F8, PTEN, RPS6KB1, PLAG1, DNM2, EPHA3, CTNND1, JARID2, NUTM1, IFITM3, FGFR1, EPHB2, CDH11, BAP1, PCSK7, ABCC2, KAT6A, H2AC11, HNRNPDL, COL5A2, MSH6, FCGR2B, HOXD13, TYR, CNTN1, NF2, KDM6A, MYH14, TTF1, NR2F2, ROBO3, TMEM132D, CLDN18, XRCC3, KCNJ5, HSD3B1, SULT1A1, PAG1, OR2T4, CTLA4, NRP2, APEX1, SNCAIP, SPRR3, ASH1L, EZR, PMS1, CHD6, PTGS2, PAX3, CD33, CYP3A5, H1-4, ADCY1, PDK1, FOXO3, FCGR3A, NCOA2, C8orf34, RASA1, IFITM1, GNA11, SLC34A2, RAD50, PTPN2, JAK2, PPM1D, BCLAF1, TCERG1, SRSF7, CASP1, C3orf70, ABL2, AKT2, POM121, BMPR1A, COL5A1, H4C9, RINT1, ARHGAP35, SETBP1, NCOR1, PSMB1, NAP1L1, CDKN2B, ROCK1, ESR2, COPS2, ECT2L, EPHA7, WDTC1, TLL2, SPEN, ARFGEF1, GNAQ, GFRAL, CASQ2, MCC, ANKRD30A, EZH2, GAB2, ANGPT1, AHNAK, ATM, SSX1, PLAC8, TENM3, FGF3, PIP5K1A, FAP, FH, BCL2L1, SRC, MAML2, XBP1, STAT1, ETV1, PBX1, ZIC3, MEN1, KLF4, MUTYH, LRRK2, GATA3, MYC, RAD54B, PTGS1, ADAM29, MIB1, KDM5C, BRINP3, EPOR, EEF1A1, MAML3, CSF1, CDK4, CEBPA, MLH1, BTK, NSD3, TP53, NCOA4, SUZ12, BCAS1, XRCC1, SMAD2, NR1I2, ALB, NIN, NTRK3, LSMEM1, SEMA3A, SOS1, PTPRO, STAT3, KDM3B, PPP2R1A, RNASEL, PAK1, EMSY, PHF6, DNMT3A, CD274, LEF1, PPARG, PCDH18, H2BC12, P4HB, TCF3, FLT3, MSN, ABRAXAS1, TYMS, RANBP2, FOXQ1, CYP2A13, XPO1, ETS1, CADM2, HNF1A, MYBL2, CHD1, B2M, COL5A3, AMER1, PDCD11, TBX3, ROBO2, LRP4, WIPF1, AR, NUP98, ADGRA2, IL7R, PLCG1, OR5L2, TFE3, CYP2C8, NEB, IL6, OPCML, KIF5B, PRX, SOX10, SLC67A1, INPP5D, ASMTL, TFDP2, ZFPM2, DHX35, SLC22A3, IGF2, CIC, STAG2, PIK3R2, TXNIP, H2BC5, WNT5A, RAF1, RICTOR, PHF1, SIN3A, PRRX1, LCP1, MSH3, MKI67, VDAC2, GRM3, PTK2, EIF3A, MDM2, KEL, SMO, MMP2, TCF4, H3-3A, WNK1, PTPRJ, MITF, TOP1, ERCC2, ZNF217, WSCD2, NCK1, TSC1, MSR1, SRGAP3, SYK, PRKCB, ZNF521, ACTG1, TLR4, CREB3L1, SLCO1B3, HOXA11, IL1RAPL1, BRIP1, IL21R, ZNF638, ELOC, FGF23, CD22, DIAPH1, MIOS, MAGI2, RUNX1, ZBTB16, NTRK1, SLC22A16, CDK13, SLC16A1, MYH10, BRAF, SDHB, ABCC11, RNF213, EGR3, ERBB3, SLIT1, SLX4, IFNG, TLX3, DNAH6, UPF3B, SETD2, CDH23, PTPRD, FUBP1, TRPC5, HEY1, SF3A1, TET2, NCF2, SRSF2, C1S, ACVRL1, CHN1, NDRG1, FUS, LPP, CTNNB1, DOT1L, SF3A3, NLRC3, MAGOH, CNTNAP5, PER1, CAPN7, NAV3, FGFR4, FAT4, SLC1A2, RFC1, ZFP36L1, IFNGR1, TBX22, THBS1, PPP6C, CRLF2, PBRM1, EPPK1, H3C2, ELL, DUSP22, HSPH1, ANK3, BRD4, SYNCRIP, ARNT, PDGFRB, EPC1, HMCN1, PRKAR1A, IKZF3, BUB1, FCGR1A, H1-3, ATIC, CHEK1, FGF6, SERPINB4, GKN2, IL6ST, CNTNAP1, AURKA, DOCK7, PRKAA1, RAC2, PIK3C2A, RBM10, ZC3H11A, GSTP1, HDAC1, SDHA, FANCA, HSP90AA1, CYP1B1, ERRFI1, NUP210, RSPO3, FAT1, C1QA, ABCG2, CARD11, GRIN2A, ZNF384, ARID4B, TJP1, CBR3, GSTM5, RPTOR, SERPINB3, LZTS1, CCT3, MS4A1, ERG, TAF1, ETV5, CLCC1, TOP2B, BMPR2, CTCF, CRNKL1, CBFB, RARA, BCL2, FANCG, UGT1A1, ARFGEF2, IKZF1, MPL, FN1, PRKN, RHOT1, ACVR2A, LRP1B, CCND3, G3BP2, SOX9, MECOM, ZFP36L2, CSNK2A1, EPHB4, GPX1, PLXNA1, UBR5, ING1, GNA12, EP300, BCL9, WASF3, TEC, PLCB1, BCL11A, OR4C6, TP63, SHH, USP6, ARAF, RGS3, FAM131B, ITK, MTOR, PSMB5, KALRN, TCP11, DEK, BAZ2B, INPP4A, TP53BP1, CKS1B, SUFU, NDUFA13, RNF43, RAD51, AXL, EML4, NR4A2, CSF3R, CSMD1, BRWD1, ESR1, NBPF1, PDGFB, PTPRB, AXIN2, FAM135B, PKHD1, BPTF, SPOP, CRTC1, OMD, IMPG1, PDCD1, NCOR2, MEF2C, IGLL5, RAD51B, EPHA1, H2AC16, PAK3, GPC3, RIT1, PGR, STAT5A, UBE2D2, PCLO, SMARCB1, HDAC9, CHI3L1, NSD1, EXT2, SDHAF2, AFF4, DNMT1, CSMD3, SDHC, AKT1, CDH1, G3BP1, BCL2L11, PRF1, TNN, P2RY8, KDM2B, CDKN2C, PLK1, HSPA8, CYBA, IRS2, BARD1, SF1, MAD1L1, ABCA13, SFPQ, GMPS, TSHR, PAX5, SRGAP1, CHEK2, ASXL2, ZFHX3, FZD1, SUCLG1, MED12, ANKRD30B, ARID1B, PPP1R17, KCNQ2, ZNF750, KRTAP5-5, XPC, CDK12, BLM, TAF1L, CNOT3, MAP2K2, EPHA5, POLD1, TRAF5, FRMPD4, IGF1R, FYN, PREX2, AKT3, PTPN13, AKAP9, THBS2, CDA, HOXA9, PTPN11, FAT2, FANCD2, RELN, SERPINA7, MDM4, ZMAT3, PIK3C2G, GRB7, ANKRD36B, ABL1, CAMTA1, FBXW7, BRD2, TNPO1, NCAM2, CACNA1E, NCF4, OBSCN, FCRL4, BCL11B, NF1, HERC2, FANCC, H2AC6, SNTG1, TCF12, FKBP5, EPHB6, H2BC17, POT1, SPTA1, AFF3, HGF, MAPK1, IGF2R, WWOX, GIGYF1, BRD3, PDILT, EWSR1, TPR, XRCC2, JAK3, DTX1
Column: CTM2-13-e1277-s001.xlsx-v109_gene_list-Supplementary_Table_1_Genes_list_for_1021_panel
Caption: via customized‐panel consists of 1021 genes 6 , 7 , 8 (Geneplus, China; Table **S1**)  Supporting Information  Click here for additional data file

Paper: PMC10230154
